Paper: PMC11368688 (part 4 of 34)
Source: Rummagene, which extracts columns of genes from supplementary tables. Genes are given as human symbols even where the study used another organism, and not in the table's order.

Column: mmc3.xlsx-RPE_biological_process-Unnamed_256
Genes (105): ABCA2 ALDH1L1 ALDOA ANXA3 APP APPL1 ARID1B BGN CAV1 CCT6A CDC5L CFL2 CLU CMPK1 CPPED1 CPSF1 CST3 CSTB CTSH CYP1B1 DCLK1 DCTD DDT DDX3X DLG3 DNM1L EGFR EHD1 EIF4G2 EPHB2 EPPK1 FABP5 FADS3 FTL GFPT1 GFRA2 GNAQ GOLGA2 GPC1 GPX1 GYS1 HNRNPH1 HSD17B4 ILK IQGAP2 ITGA6 IWS1 JAM2 KRT18 LIPG LNPK MAP2K4 MTDH MVP MYH10 MYH9 NDUFS5 NDUFS6 NDUFV1 NES NIT2 NME1-NME2 NUMB NUP35 NUP98 OGDHL PAK2 PDCD4 PDHB PDK2 PDS5B PIK3C2A POGLUT1 PPCS PPT1 PRDX1 PSMB6 PSME1 PTBP1 PTGIS PTK2B PTPRM RAB11FIP1 RBM10 RHBDD1 RNMT RTN4 SEMA3B SERPINA3 SMARCA4 SMU1 SNAP29 SUDS3 SYNPO TGFB2 THBS1 TIAL1 TM9SF4 TMED1 TPM2 TUBB4B U2AF2 VASP XRCC5 YWHAQ

Column: mmc3.xlsx-RPE_biological_process-Unnamed_257
Genes (104): ABCE1 ACSL4 AFDN AK1 AKAP8L ALG12 ANXA1 APPL1 ARF5 ARL2 ATIC ATP6AP1 ATP6V1B2 ATP6V1D BAX BIN1 BUB3 CAMK2A CAV1 CCT2 CKAP4 CLU CNN2 CRK CRKL CST3 CTNNB1 CUL1 CUL3 CYP1B1 DBN1 DDX41 DLAT DYNLL1 EXOSC4 F11R FUBP3 GDPD5 GFPT1 GMPPB GPD1L GPM6A GSPT1 GSTP1 GTF3C2 GTF3C5 HDAC2 HLA-B HMGCL HNRNPR HSP90AA1 HSP90AB1 HSPA2 INPP5K IPO5 JUP KRAS KRT18 LAMB2 MTOR MVP NCAM2 NDUFA10 NDUFS6 NME1-NME2 NUMB NUP205 PAF1 PAFAH1B1 PAFAH1B2 PAFAH1B3 PCNA PCYOX1L PDK1 PDXP PGM2 PICALM PKP4 PNPLA6 PPP1R9B PRDM16 PRDX6 PREB PRKCD PTBP1 RAB5A RHBDD1 RPL13 SCRIB SF3A3 SH3GLB1 SIRPA SNAP29 SPCS3 SRCIN1 STT3B SYNGR1 TCERG1 TCIRG1 TIMP3 TMEM123 USP9X VAPB VEZF1

Column: mmc3.xlsx-RPE_biological_process-Unnamed_258
Genes (101): AASS ACAD8 AFDN AGL AGRN ALDOA ANK3 AP1B1 AP2B1 API5 APPL1 APRT ASS1 BAIAP2 BAX BDH2 BIN1 CAMK2A CAMK2D CAPZA1 CCT5 CDK5RAP3 CNTN1 CNTNAP1 COL4A2 CST3 DAB2IP DCTN1 DDX3X EPB41 EPHB2 EXOSC6 FKBP1A FLNA FOLR1 G6PD GDA GLUD1 GSTP1 GTF3C2 GTF3C4 HNRNPD HNRNPF HNRNPU HSP90AA1 HSPG2 IMPA1 IQGAP2 IQSEC1 ITGA6 JUP KHSRP LAMB1 LIN7C LNPK MACROH2A2 MOCS1 MTDH MYH9 NAXE NDUFV2 NIT2 NPM1 NR2C2 NSFL1C NTM PABPN1 PCYOX1L PDCD4 PDGFRB PDLIM7 PHGDH PIAS1 PICALM PIK3C2A PLD1 PLXND1 PRKCD PSMF1 PTK2B PTPN11 PTPRM PYGL RDH5 RHOF RPL30 SART1 SERPINA3 SFPQ SHANK2 SLC3A2 SPTBN2 SUPT6H TCP1 TRA2A TRA2B TRAPPC1 TUBA1A UBE2K VAMP3 XRCC5

Column: mmc3.xlsx-RPE_biological_process-Unnamed_259
Genes (100): ABI2 ADAM10 ADNP AGA ANXA2 AP2A1 APEH ATP2B1 ATP6AP2 ATP6V1D BAX CAMK2A CAPN1 CCAR2 CCT6A COL4A2 CPNE1 CPSF2 CST3 CTNNB1 CYP1B1 CYP27A1 DAG1 DDX3X DNM1L DYNLL1 EGFR EHD1 EIF4G2 FBP2 FIP1L1 FLNA FLRT3 FOXK1 GFUS GLUD1 GOT1 GSTP1 HSD17B12 ILF2 INPP5K JAM2 JUP KDM1A KRT16 LAMB2 MAP1B MTDH MTX3 MVP NCSTN NDUFC2 NIPBL NME1-NME2 NUMB NUTF2 PFAS PGK1 PLOD3 PLXNA1 POLR1C PPP1R10 PRKCD PRMT5 PRNP PSMA6 PSME2 PTK7 PTN PTPRK QDPR RAB10 RANBP2 RBM26 S100A13 SCRIB SEC61A2 SEMA3B SF3B2 SIRPA SLC12A2 SLC27A2 SNAP23 SRC STXBP1 STXBP2 SUMF2 SYNPO TARDBP TCP1 TGFB1I1 TIMP3 TJP1 TMED1 TMED10 TUBB TUBB3 UBE2L3 WTAP ZCCHC3

Column: mmc3.xlsx-RPE_biological_process-Unnamed_260
Genes (102): AASDHPPT ABCE1 ACTR1A AGRN AKAP12 ALDOA ANXA1 ANXA2 AP1M1 APEH ARL3 ASPH BCKDK CAPN2 CAV1 COX5B CPSF2 CRMP1 CRYAB CST3 CSTF3 CTNNB1 CTNNBL1 CTR9 DCLK2 DDX23 DDX3X DIPK2A DSP DYNLRB1 EEF2 EPPK1 FABP5 FARSB GJA1 GNAS GPD1L GYG1 HNRNPC HNRNPU HSD17B12 HSPA2 HYDIN INPP5K IQGAP1 IQSEC1 JUP KDM1A LMAN1 LPCAT1 MAGI2 MAP1B MAP2K2 MTOR MYL9 NDUFA12 NTM NUDT21 NUP35 PABPN1 PARK7 PDGFRB PFN1 PLXNB3 POGLUT2 PPP3CB PRDX6 PRKCD PRPS1 PSMD3 PTGIS PTK2B PYGB RAB14 RAP2B RHOF RPL18 RPL6 S100A10 S100A6 SERPINA3 SGCE SGTA SHANK2 SIN3A SIRPA SLC4A4 SNAP29 SNU13 SPINT1 SRC SRP14 SRRT SRSF4 SSRP1 SUPT6H TOR1AIP1 UBAC2 UGDH UGP2 VAPB XRCC6

Column: mmc3.xlsx-RPE_biological_process-Unnamed_261
Genes (99): AARS2 AASDHPPT ABCE1 ADSS2 ALDH1L2 AP1M1 APP ATP6V0A1 ATP6V1G1 C2CD5 CAMK2B CCT5 CDC37 CDC5L CELSR2 CNTN1 CPM CRKL CTBP2 CTSZ DAGLB DDX5 DHCR24 DPYSL3 FABP5 FADS3 FARSA FLNB FOLR1 GDI2 GFUS GJA1 GSTP1 GULP1 HACD3 HBA1 HVCN1 IDH1 IGFBP7 ILF2 IQGAP1 KIF2A KRT1 LAMA2 LPCAT1 MAPK3 MVP MYH9 MYRIP NCAM2 NDUFA8 NDUFB1 NIT2 NME1-NME2 NMNAT1 NUP133 NUP214 NUP43 NUTF2 OSTF1 PACSIN1 PDCD4 PHGDH PKM PLD1 PLOD2 POR PPCS PPIB PPP3CB PPT1 PRNP PTMA PUF60 QKI QPRT RAB18 RBM4 RHOBTB3 RPL4 RPL7 RPLP2 SCD5 SEC22B SEMA3B SIN3A SIRPA SLC16A8 SLC27A2 SMPDL3B SRCIN1 SRRM2 TBL1XR1 TFIP11 TGFB1I1 THY1 TPM1 TWF2 WNT2B

Column: mmc3.xlsx-RPE_biological_process-Unnamed_262
Genes (100): ABCA2 ABCA7 ABR ACOT7 ACSS1 AHCY ALDOC ANXA6 AP1M1 APP ASS1 ATP6V1D ATP6V1H CA2 CAST CDC5L CDC73 CGNL1 COL1A2 COL4A1 CST3 CSTF2 CTNNB1 CTR9 DDAH1 DDX3X DDX41 DLAT EGFR ELAVL1 EMILIN1 EPHB3 EPPK1 ERLIN1 ERO1A FADS3 FAF2 FLNA GFAP GUK1 GYG1 HECW1 HK1 HPRT1 HSD17B4 HSPA4 IDH1 IGF2R IMPDH2 IPO7 ITM2C JUP LCMT1 MAN2A1 MAN2B1 MAP1B MDK MOSPD2 MYO1D NCBP1 NDUFA10 NDUFS1 NFS1 NIPBL NPM1 NUBP1 NUDT21 NUMB OLA1 PDK2 PFKL PGAM5 PLXNB2 POLR2G PPP1R9B PRKCD PTK2B RAB10 RPL26 RPLP2 SERINC1 SERPINB9 SGCE SGTA SIN3A SLC35F6 SQOR SRP14 STRAP SYMPK TOLLIP TRIOBP TUBB4B UCHL1 USO1 USP39 WDR5 YKT6 YWHAZ ZYX

Column: mmc3.xlsx-RPE_biological_process-Unnamed_263
Genes (101): ABCA2 ABCD1 ABHD16A ACAD8 ACTR1A ADSS2 AK1 AKR1B1 ALDOA ANXA1 ANXA2 ANXA3 AP2A2 APP ARF5 ASH2L C4A CACNA2D1 CAMK2A CAMSAP3 CASP14 CCT8 CDC37 CDK5RAP3 CKB CLU COL1A2 CYC1 DAGLB DDX3X DHX9 DLAT DNM1L ELOB ERBIN GBA2 GBP1 GJA1 GPRC5B GPX4 GRWD1 GSTP1 HAAO HDAC2 HLA-A HNRNPD HPRT1 IDH1 ILK IQGAP1 ITGA6 JAM3 KRT80 LAMA2 LPCAT1 MAGI2 MAN2B1 MARK2 MGP MRTO4 NDUFAF1 NIT2 NOG NUP107 OGDHL PABPN1 PALS1 PARP1 PCBP1 PDCD4 PDCD6IP PLCD1 PLP1 PPP1CA PPP2R1A PRDX6 PRPF40A PTK2B PTPRA PTPRF PTPRM RAC3 RPL27 S100A11 SBF1 SCRIB SERPINB9 SIRPA SRC SRCIN1 STMN1 SUPT5H SYP TFRC TJP1 TMED10 TSPAN14 TTC7B UROD WDR33 YWHAZ

Column: mmc3.xlsx-RPE_biological_process-Unnamed_264
Genes (101): ABCD1 ACAD8 ADAR AKAP8L ALDH3A2 ANGPTL4 ANKFY1 AP1M1 APPL1 APRT ATP8A1 C1orf35 CCT2 CCT8 CDH3 CEND1 CRK CRKL DAG1 DDX3X EIF4A2 FKBP4 FN1 FUBP3 FUS GCN1 GFRA2 GNAQ GNPDA2 GPM6A GPRC5B GPS1 GSTP1 GUK1 HLA-B HMGCL HNRNPU HSP90AB1 IGFBP5 ILF3 ILK INPP5K ITIH5 KHDRBS1 KRT17 LOXL1 MAN2B1 MAP2K4 MAP4 MAPK3 MOSPD2 MPST MSN MVP MYO7A NIPBL NME1 NUP205 PFKL PLA2G15 PLD1 PLXNB2 PPA2 PRDX1 PRKCD PSMA7 PSME1 PTDSS1 PTK7 PTPMT1 QDPR RAB14 RAB35 RBM4 REEP3 RPL37A RPS16 SARS2 SCAI SCRIB SF1 SF3B3 SHANK2 SLC3A2 SNRNP70 SRP9 STRAP SUDS3 SYNGR1 TCIRG1 TGFB1I1 TGFB2 THRAP3 THY1 TLN1 TM9SF4 TRIOBP TSPAN14 VAMP3 XRCC6 YKT6

Column: mmc3.xlsx-RPE_biological_process-Unnamed_265
Genes (102): ABCC1 ACOT9 ADH5 AGAP3 ALDOA ANK2 ANK3 ANXA2 APPL1 APRT ATP6V1G1 C2CD5 CAMSAP3 CDC73 CELSR2 CFL1 COL18A1 COL5A1 CPNE1 CPPED1 CRK CST3 CTBP1 CTSH CTSV CUL1 CXADR DPYSL2 ECHDC1 EPHB3 FARP1 FARSB FBP2 FKBP4 FN1 FSCN1 FUCA2 GNAQ GPC1 GPX4 HHATL HLA-B HSP90AA1 IDH1 ILK IQGAP2 KPNB1 LSAMP MAP2K2 MLYCD MSN MYLK NAGK NAPRT NCBP1 NDUFA7 NDUFB6 NRP2 NSFL1C NUBP1 NUP107 NUP210 NUTF2 PAFAH1B1 PARP1 PDCD6IP PDK1 PIP4K2C PKP4 POLR2G PPIH PPM1A PPP1CA PRDX2 PRPF3 PSMF1 PTK2B PTMA QDPR RBM17 RCC1 RHOF RPRD2 SEC22B SEMA4B SH3GLB1 SHMT1 SIRPA SPTAN1 SRSF9 STX8 TFIP11 THY1 TM9SF4 TMED1 TPRN TRA2B TRIM28 TSPAN14 VAMP3 WDR77 YWHAE

Column: mmc3.xlsx-RPE_biological_process-Unnamed_266
Genes (100): AFDN AGRN ALKBH5 ANXA7 AP1M1 AP2A2 APP ATP1A3 BCAS2 BDH2 BGN CAMK2D CD9 CDC73 CPSF7 CREB1 CROCC CST3 DBN1 DCLK2 DHX9 DNM1L EFTUD2 EIF3B ETFB EXOSC4 FARSB FASN FKBP1A FN1 FXR1 GFUS GPI GPX1 HLA-B HNRNPU IGF2R ITGA3 KDM1A KHSRP KRT2 LTBP3 MAN2B1 MAPK3 MTHFD1L MVP NAP1L4 NAPRT NCBP1 NCEH1 NCSTN NDUFB4 NMNAT1 NRP2 NUP155 NUP214 OTUB1 PAFAH1B1 PALLD PAWR PCNA PCYOX1L PDK2 PDPR PDXK PGM2 PLAA PLOD2 PPP1R9B PPP2CB PRDX1 PTK7 PTP4A3 RAB10 RAB35 RAB5B RALA RAMAC RAP2B RDH10 RER1 RPA1 S100A11 SERPINA3 SGTA SLC25A23 SLC27A2 SNAP29 SNX25 STXBP1 SUPT6H SYT17 TAPT1 TJP1 TRAPPC1 TUBB VAPB XRN2 YWHAE YWHAG

Column: mmc3.xlsx-RPE_biological_process-Unnamed_267
Genes (101): ACOT7 AGRN ALG12 APP ARF5 BAX BLVRA BRD4 BSG C1orf35 CA2 CAMK2A CAPN2 CAT CCN2 CD151 CDC37 CDC5L CLTC CNTNAP1 COX5B CRKL CSRP2 CST3 CSTB CSTF3 DAGLB DCN DDAH1 DDX3X DDX41 DHX9 DNM1L EHD1 ERBIN FOXK1 GJA1 GPI GPS1 GSTP1 GYG1 HSD17B14 IDH1 INPP5K INSR KDM1A KHSRP KRT8 LAMA2 LAMB2 LIMS1 LIN7C LSAMP MFN2 MTOR MYH10 MYH9 MYO1C NAPRT NASP NCOR2 NIBAN2 NMNAT1 NOG NUP54 OPLAH PADI2 PARK7 PDHA1 PDHB PDLIM7 PFKM PICALM PKM PLOD2 PLXNA1 PRDX2 PRKCB PRMT5 PSIP1 PSMD5 PTGR2 PTK2B RAB33B RAD23B RPL21 RPL30 SAR1B SCRIB SGTA SRP14 SRSF9 STRAP STXBP2 SUGT1 SYT17 TOP1 TSPAN14 TWF2 U2AF2 XRCC5

Column: mmc3.xlsx-RPE_biological_process-Unnamed_268
Genes (99): ABR AGL AKR1B1 API5 APRT ASPSCR1 ATP6V1D CAPN1 CAPN2 CAT CCN2 CCT8 CDK11B CEBPB CKB CLCN2 COL4A1 CREB1 CST3 CSTF2 DBN1 DDAH1 DDX3X DYNLL1 FOLR1 FUCA2 GLG1 GOLGA4 GPAA1 GPI GSK3A GSTP1 HAAO HLA-B HNRNPA0 HNRNPU HSP90AA1 HVCN1 IFITM3 IGF1R IGFBP7 IK IQGAP2 KDM1A KRT19 KRT7 KRT8 LAMC1 LIG3 LLGL1 MAGT1 MAN2B1 MFRP MRPS9 MTAP MTOR NAXE NDUFB7 NDUFC2 NDUFV3 NEXN NUP155 NUP214 OSTF1 P2RX4 PALLD PCDH7 PCSK6 PGK1 PIP4K2C PPP5C PRKCB PRKCD PRNP PTGIS RAB10 RAC3 RBM10 RBM14 RPL13 SART1 SERPINA1 SFPQ SH3GLB1 SLC4A2 SMPD4 SOSTDC1 SRC SRSF5 STRA6 STXBP2 TCOF1 TYR UBAC2 UGDH VAMP3 XRCC5 YKT6 YWHAE

Column: mmc3.xlsx-RPE_biological_process-Unnamed_269
Genes (99): ACOT7 ACOT9 ADH5 ALDH1A3 ANXA1 AP2A1 ASPH ATP6V1H CAPN1 CAPN2 CCAR2 CCDC47 CCT3 CEBPB CERS1 CLTA CPT1A CRKL CTBP1 CUL3 CYP1B1 DBNL DCN DCTN1 DDX3X DUT EEF2 EFTUD2 EPHB2 ERBIN FIP1L1 FNDC3A GAP43 GJA1 GLUL GNPDA2 GPAA1 GSTP1 HAAO HACL2 HNRNPF HSP90AA1 IDH3A IGF2BP3 IGF2R ILF2 IMPDH2 IQGAP1 LHPP MFN2 NAPRT NAXE NCAM1 NCSTN NUCKS1 NUP107 NUP35 OXCT1 PABPN1 PARVA PCYOX1 PCYOX1L PDK2 PICALM PIP PKM PLXNB2 PPME1 PPP2R5D PRPF8 PSMD5 RCC1L RNH1 SAR1B SCARB2 SEMA4B SERPINA1 SERPINA3 SF3A1 SF3A3 SIN3A SIRPA SNAP29 SNRNP200 SRC SRSF1 STXBP2 SUN1 TFRC THY1 TLN1 TMED1 TRIOBP TSPAN14 TUBB4B U2AF2 VASP WARS1 ZC3HC1

Column: mmc3.xlsx-RPE_biological_process-Unnamed_270
Genes (102): AARS1 ABI2 ADH5 AGK AIFM2 AK5 AKAP12 ALCAM AP2A2 AP2B1 APEH APRT BAIAP2 BCKDK CAPN1 CAT CAV1 CD47 CRB2 CROCC CRYAB CYP1B1 DAG1 DBN1 DBNL DDX23 DDX3X DDX46 DDX5 DHRS3 ECI1 EEF2 ERLIN1 FLRT3 FRZB GNPDA2 GPI GSTP1 GTF3C1 HIP1 HLA-B IMPDH2 IQGAP1 IQSEC1 JUP KRT2 KRT9 LHPP LIN7C LPCAT1 MDK MIF MMP14 MSN MYO7A NAE1 NCAM1 NDUFAF1 NDUFS3 NDUFS4 NME1-NME2 NUCB1 NUDT16L1 NUTF2 PARK7 PCDH7 PCNA PDHA1 PFKL PFKP PICALM PLCD1 PPP1R9A PPT1 PRDX6 PTPRA PTPRK PYGM RAB35 RBBP5 RPL13 RPRD2 RTN4 SCRIB SEC61A1 SERPINA1 SF3B2 SIRPA SNRPD3 SRSF3 STMN1 TCIRG1 TPR UCHL1 UGP2 UNC13D VCL VMA12 XRCC6 YWHAG ZCCHC8 ZNF207

Column: mmc3.xlsx-RPE_biological_process-Unnamed_271
Genes (102): ABI2 ADAM10 ADH5 ANXA5 AP1M1 APRT ARHGDIA ASRGL1 ATOX1 AZGP1 BAX BDH2 BIN1 BSCL2 CAMSAP3 CAVIN1 CLTA CLTB CTSV CXADR DBNL DDX39B DDX3X DHCR7 DHX9 DKC1 EIF4G2 ELOB EPHB2 FASN FDFT1 FLRT3 FNDC3A GDI1 GLDC HNRNPDL IFI30 INPP5K JUP KRT17 LIG3 MANBA MAP1B MAPK1 MDK MIF MVP NAPRT NDUFC2 NES NME1 NOS1AP NPM1 OLA1 OXCT1 P2RX4 PABPN1 PACSIN1 PAFAH1B2 PGM2 PIP4K2C PLD1 PLP1 PLXNA1 PLXNB3 POR PPP1R9B PRKCD PRKDC PRNP PSMD3 RAB11FIP1 RAB38 RPL7 RPRD2 RPTOR RTCB S100A11 S100A13 SBDS SBF1 SDHA SF3A1 SGCD SGTA SH3GLB1 SIRPA SRI SRSF4 SRSF9 STMN1 STXBP2 SUPT6H TFRC TOP2B TPRN TRA2B USP39 WDR1 WDR33 XRCC6 YWHAG

Column: mmc3.xlsx-RPE_biological_process-Unnamed_272
Genes (102): ADD1 ADSS1 AGK AGRN ANXA2 APP BAX BDH2 C1orf35 CAND1 CAPN1 CAPN2 CAST CAV1 CD9 CDC37 CHADL COL1A2 CPSF6 CPT1A CREB1 CTNND2 CTSZ DAG1 DAGLB DKC1 DLD DUT EEF2 EIF2B1 FABP5 FDPS GFPT1 GJA1 GNL3 GPI GYG1 HEPH HNRNPA1 HNRNPD HSPA2 HSPG2 IDH1 KRT5 LIMS1 MACROH2A1 MAP1B MAPK1 MDK ME1 MLYCD MTOR MYH11 NIT2 NTM NUP155 NUP93 PACSIN1 PARP1 PCNA PDCD6IP PDHB PHF5A PLP1 PPP3CB PRDM16 PREB PRMT5 PRNP PRODH PRPF4 PSMC5 PUF60 RAB5B RAD21 RBM4 RFC1 RPL18 RPL4 RTN4 S100A6 S100A7 SART1 SEC61A1 SERPINA1 SIRPA SMPD4 SNRPD3 SPON2 SSR1 STT3A SYNGR1 TFRC TOLLIP TUBB6 U2SURP UBE2L3 UBE2Z VTA1 WDFY2 WFS1 ZMYND8

Column: mmc3.xlsx-RPE_biological_process-Unnamed_273
Genes (98): ABCD1 AKR1B1 ANXA1 AP1M1 ASH2L ATP5PB BSCL2 CAMK2D CBX8 CCT2 CCT8 CELSR2 CERS1 CFL2 CHERP CKB CLU CNTN1 CREB1 CRK CSPG4 CTSC CUX1 CYRIB DAGLB DBNL DNAJC3 DPYSL2 F11R FKBP1A GLUL GPRC5B GTF3C2 HECW1 HNRNPR HSP90AA1 HVCN1 IGF2R INPP5K IQGAP2 IWS1 KRT1 KRT18 LAMA2 LAMB2 LPCAT1 MAGT1 MAN2B1 MAPK3 ME1 MFGE8 MFN2 MMP14 MTDH MTOR NCSTN NDUFA9 NME1-NME2 NUP43 NUP93 PAFAH1B2 PCSK6 PDHA1 PFKP PGAM5 PHGDH PLXNB3 PRKCD PRKDC PRNP PSMD5 PSME2 PTGES3 PTK2B PTPRA RAB38 RHBDD1 RPL26 RPL4 RPLP2 S100A9 SEMA3B SLC2A1 SLC30A1 SNX25 SRSF10 ST13 STXBP2 SUPT16H TBL1XR1 TGFB1I1 THOC2 TPR TUBB3 UBE2K UBE2L3 WDFY2 YKT6

Column: mmc3.xlsx-RPE_biological_process-Unnamed_274
Genes (98): AASS ACO1 ADNP ALDOA ALG9 ALYREF APEX1 ATP2B1 ATP5PB CAMSAP3 CAND1 CAPN1 CASP14 CAST CAT CAV1 CCAR2 CCT2 CCT3 CD46 CDK5RAP3 CKB COL4A2 CRAT CRK CTNNB1 CTNNBL1 CTSZ DAG1 DBN1 DHX9 EGFR FIP1L1 FLNA GFRA2 GMFB GPX1 GTF3C3 HAAO IDH1 IDH3A IGF2R ILF2 ILK ITGA7 KDM1A KHDRBS1 KPNB1 KRT6B L2HGDH LIMS1 LLGL1 MAVS MTAP MTOR NCBP1 NME1-NME2 NONO NUDT21 NUP107 NUTF2 OLA1 PAK2 PDXP PFAS PFKL PGM2 POR PPA2 PPP1R9A PRDX2 PRPF19 PRPF31 PSMB6 PTPN11 PYGL QKI RAB18 RBM14 RBM15 RFC2 RFC4 RHOBTB3 RPL27 SERPINA1 SERPINB9 SMARCA4 SNX27 SSR1 SUPT16H SYMPK TLN1 TM9SF4 TMED2 TPR TRAPPC1 TSPAN14 TUBB

Column: mmc3.xlsx-RPE_biological_process-Unnamed_275
Genes (98): ABI2 ACAT2 ACTA2 ACTR1A APP ATP1A3 BAX BEST1 CAD CAMK2D CD47 CERS1 CLTA CLU CNTN1 CPNE1 CRMP1 CSPG4 CTSH DBNL DDB1 DDX41 DHX9 DNAJC3 DNASE1L1 DUT DVL3 DYNLL1 ECI1 EIF3B EIF5 ELOB EMILIN1 ERLIN1 EXOSC6 FECH FKBP1A FLNA FOLR1 FUBP1 G6PD GCN1 GPI GPM6A GPRC5B GYG1 HLA-B HNRNPD HNRNPK HSPB1 IDH3A ILK INSR ITIH5 LAMA5 LMBRD1 LRRN1 LSM4 LTA4H MACF1 MAN2B1 MIF MVP MYLK NDUFC2 NME1 PABPN1 PAFAH1B1 PAFAH1B2 PARP1 PDK2 PDXK PLXNB2 PLXNB3 PPP2R1A PRELP PRPF3 PTN PTPRA PTPRM PYGL RAB35 RBM14 RHOB RPL21 SAE1 SERPINB6 SGTA SLC27A2 SLMAP SUDS3 THOC2 TMED10 TSFM UBAC2 UBR5 UFL1 XRCC6

Column: mmc3.xlsx-RPE_biological_process-Unnamed_276
Genes (96): ABCB6 ACAD9 ANK3 ANXA2 BAIAP2 BDH2 CA2 CAND1 CD151 CLU CRK CSTB CSTF1 CTSV CTSZ CYB5R1 CYP1B1 DHX16 DKC1 DNAJC3 DNM1L ECI1 EEF2 ENTPD8 ERBIN EXOSC4 FASN FOLR1 FSCN1 FUBP1 GPX1 GSS GTF2I HDAC2 HLA-A HLA-B HNRNPF HNRNPM HSP90AB1 INPP5K INSR ITGA7 ITIH5 JUP MAD2L1 MAPK1 MAPK3 MYO1C NAPRT NCSTN NDRG1 NME1-NME2 NRP2 NUDT4 NUP98 OSTF1 PAF1 PAFAH1B1 PARK7 PARP1 PDCD6IP PGAM1 PLD1 PLRG1 POGLUT3 PRKDC PSMA7 PSME2 PTMA PTN PTPRD RAB18 RALB RAP2B RBM4 RFC1 SEC61A1 SLC25A23 SLC35B2 SNU13 SRSF9 STMN1 SYMPK TACC1 TBCB TGFB2 TOP1 TRIM28 TSPAN14 TWF2 UQCRC2 USP5 VPS26B WDR1 YWHAH ZNF207

Column: mmc3.xlsx-RPE_biological_process-Unnamed_277
Genes (94): AASS ABCA7 ABI2 ABR AGAP3 AGL AHCY AHSA1 ALDOA BAIAP2 CAMK2A CAMSAP3 CAPN1 CCT8 CDC37 CDC73 CLTC CPSF7 CRYAB CST3 CSTF3 CTBP2 CTNNB1 CYB5R1 DNAJC3 DNM1L DVL3 DYNLL1 EIF4H ENTPD8 EXOSC6 FABP5 FASN FLNA GPX1 GSTO1 HDAC2 HSP90AB1 HSPA2 HSPB1 JUP LGALS3 LPCAT1 MAGT1 MAP1B MTREX NAPRT NCAM1 NDRG1 NDUFB10 NIPBL NSFL1C NUMB NUP155 PAF1 PAK2 PDHB PFAS PGM1 PLXNB2 PMPCB PMVK PRDX2 PRKCD PRMT5 PSME1 PTK2B PTPRM PUF60 PYGB RAB38 RAB5A RAB5B RNMT SCD5 SERPINB6 SF3A2 SLC2A1 SLC37A4 SMC1A SPTAN1 STRAP STXBP2 TAP1 TGFB2 TOP1 TUBB4B TWF2 UBXN4 UGP2 USP9X WDR33 XRN2 ZMYND8

Column: mmc3.xlsx-RPE_biological_process-Unnamed_278
Genes (94): ABCC1 ACSL4 ACSS1 ALDH5A1 APP BAG2 BAIAP2 BCAT1 BIN1 C4A CAMSAP3 CAPZA1 CCN2 CCNA2 CELF1 CFL1 CFL2 CLU CMPK1 CST3 CTSZ CYP1B1 CYRIB DBNL DDR2 ECHS1 EGFR EIF5 EPS15 FLNA G6PD GGCT GJA1 GLUL GPI GSK3A GSTP1 HLA-B HNRNPA0 HNRNPA2B1 HNRNPL HSP90AB1 ILF2 INPP5K INSR KPNB1 KRT8 LNPEP LTBP3 MAP1B MAP2K4 MFN2 MTOR NCSTN NDUFS1 NPM1 NSFL1C OC90 PAF1 PAFAH1B2 PDHB PDLIM5 PFKL PICALM PKM PLAA PLEC PLXNA1 PRDX6 PRKCB PRKCD PTMA PTPRM RAB18 RPL21 RPLP2 SERPINH1 SF1 SF3A2 SH3GLB1 SIN3A SNAP23 SRSF7 SSR1 STIM1 STXBP1 SULT1A1 TAGLN2 TOLLIP TPM4 USP9X WASL YWHAG YWHAH

Column: mmc3.xlsx-RPE_biological_process-Unnamed_279
Genes (93): AHCY AP2B1 APEH ASH2L BCKDHA BIN1 CAND1 CAT CCN2 CCT8 CDK11B CEBPB CELF1 CLU CMPK1 COL14A1 CRAT CRKL CTR9 CTSV CYC1 CYP1B1 DAG1 DDX3X DPP7 EGFR EHD1 EIF2B1 FASTKD5 FLNB FN1 GBP1 GLUD1 GLUL GPAA1 GTF3C5 HNRNPL ILF3 ILK IMPDH2 INPP5A ITIH5 JAM3 JUP LMAN1 LPP MAGT1 MATN2 MFN2 MT-ND1 MYEF2 NAPRT NCAM1 NDUFS3 NES NIBAN2 NUP98 PABPN1 PALLD PARK7 PDXK PFN1 PLD1 PLXNA1 PMPCB PPME1 PSMA7 PSMC5 PTK2B PTK7 RAD21 RFC4 S100A13 SERPINB6 SET SF3A2 SIRPA SLC35B2 SLC35F6 SMARCA4 SNRNP200 SPTBN2 SRRM1 STXBP2 TGFB1I1 THOC2 THY1 TWF2 WDR33 YKT6 YWHAG ZCCHC8 ZYX

Column: mmc3.xlsx-RPE_biological_process-Unnamed_280
Genes (91): ABCD3 ACO1 ADAR AGPAT2 ALDH6A1 ANK3 ANXA2 ANXA5 ANXA6 AP2A2 C2CD5 CAMK2A CAPG CDK5RAP3 CFL2 CHERP CKAP5 CKB CLTA CNP CSTB CTSC DDX41 DDX5 DNAJC3 DVL3 F11R FLNB GALNT2 GFRA2 GLS GPI GPX4 GSTP1 GTF3C4 GTF3C5 HHATL HNRNPD HSD17B12 HSP90AB1 HYDIN ILF2 IQSEC1 JAM2 KPNB1 KRAS MBP MT-ND4 MYO1D NAMPT NME1-NME2 NONO NUP62 PAFAH1B1 PDLIM5 PGAM1 PLXND1 PRPS2 PSIP1 PSME2 PYCR2 RAC3 RBM10 RPL6 RPS16 RPTOR S100A7 SCD5 SERPINA1 SF3B2 SH3BGRL3 SHMT1 SIN3A SIRPA SLC2A1 SNAP23 SPON2 SRC SRSF7 STBD1 STS SUPT4H1 SYMPK TLN1 TNFRSF14 UCHL1 WARS1 WASL YWHAB YWHAG ZMYND8

Column: mmc3.xlsx-RPE_biological_process-Unnamed_281
Genes (88): ABCD1 ACO1 ACSS1 AGL AKAP8L ALDH1L1 AP1M1 APP ATP1A3 CAMK2A CD47 CPNE1 CRYAB CSPG4 CTSC CTSH CUL3 CYP1B1 DAAM1 DAG1 DBNL DDX17 DDX3X DDX5 DHX30 DNAJC3 EPHB2 ERBIN ERLIN2 FABP5 FDPS FN1 FOLR1 GDA GPX1 GSTM3 GSTP1 GTF3C1 GTF3C4 GUK1 HDAC2 HPRT1 HSD17B4 HSP90AB1 HSPB1 HTATSF1 JAM3 LMAN1 LPP LRRN1 MACROH2A1 NSDHL NUP107 NUP93 PAICS PARP1 PDXK PKM POLR1C PPP2R1A PPP5C PTMA RAB18 RNMT RPTOR S100A9 SEC61A1 SEMA3B SF3B1 SHMT1 SLC25A23 SLC25A4 SLC35B2 SNX4 SOSTDC1 SRC SRCIN1 SRRM1 SSRP1 STXBP2 SUN1 SUPT6H SURF4 SYNGR1 TTC7A UBE2N WASL YWHAB

Column: mmc3.xlsx-RPE_biological_process-Unnamed_282
Genes (85): ABCC1 ACAD9 ACADM ADAR AIFM2 ALDOA ANGPTL4 AP2A2 ARID1A CAMK2A CAPN1 CAT CAVIN1 CCT2 CDC37 CELF2 CLU CNP COL18A1 CPSF7 CROCC CRYAB CSPG4 CST3 CSTB DBN1 DHX15 DLAT DSC1 EPPK1 EPS8L2 EXOSC2 FKBP1A GAP43 GFRA2 GLG1 GLS GLUL GOLGA2 GPD1L HSP90AA1 IARS2 IDH1 INPP5K JAM3 MDK NAGK NCBP3 NCSTN NDUFS6 OTUB1 PALLD PDLIM7 PLA2G15 PLGRKT POLR1C PRKCB PRMT5 PRPF19 PRPS1 PTBP1 RAB35 RAB38 RBBP5 RCC1 RPS16 S100A10 SERPINA1 SETD3 SMPD4 SPON2 SPTAN1 SPTBN2 SRSF5 SSRP1 STXBP1 SV2A SYT17 TGFB2 UBR5 UFL1 UGDH XPO7 YWHAH ZYX

Column: mmc3.xlsx-RPE_biological_process-Unnamed_283
Genes (88): ACAD9 ACTN4 AGL AK5 APEH ARPP19 BASP1 BAX CACNA2D1 CAMK2B CAND1 CDK5RAP3 CEBPB CFL1 CLTC CNP CRK CTSH DAG1 DBNL DDR2 DNASE1L1 DSC2 DVL3 EEF2 FIP1L1 FLRT3 GAPDH GFPT1 GJA1 GSK3A GSTM2 GSTP1 HNRNPC HNRNPUL1 HVCN1 IGF2R KDM1A KRT85 MAN2B1 MARK2 MIF NDUFA5 NUCKS1 PAFAH1B2 PAWR PCYOX1L PFAS PIK3C2A PKM PLPP3 PMPCB PPCS PPME1 PPP1R9B PRDX2 PRKDC PRPF31 PRPS1 QDPR QPRT RAB14 RAP2B S100A13 SART3 SERPINA1 SERPINB6 SET SH3GLB1 SHMT1 SLK SMC1A SMCHD1 SNX4 SRC SRCIN1 SRPRA SRSF9 SSR1 TAP2 TGFB1I1 TRAPPC1 TUBB TUBB3 UAP1L1 UFL1 WDR1 YBX3

Column: mmc3.xlsx-RPE_biological_process-Unnamed_284
Genes (83): ABCC1 AGRN ALDH5A1 ALDOA ANXA5 APEX1 CAND1 CAPN1 CDC73 CLTA COLEC12 CSTF2 CUL1 DAG1 DCLK2 DDX3X DHCR24 DHCR7 DNM1L EPHB2 FARSA FARSB FLNA GTF3C2 GYG1 HDAC2 HECW1 HLA-C HNRNPA3 HNRNPD HSPB8 IGF2R INSR KRR1 KRT16 LAMC1 LLGL1 MGP NCSTN NDUFA6 NDUFB9 NDUFS2 NUP107 NUP155 NUP210 NUP62 OTUB1 PADI2 PAK2 PFAS PKM PLXNB3 PPCS PPP2CB PPP2R1A PPP2R5D PPP3CB PRODH PRPF40A PRPF6 RAP2A REEP6 RFLNB S100A7 SARNP SCRIB SNAP23 SRSF5 SULT1A1 TFIP11 TFPI2 THY1 TKT TMED10 TMED9 TSPAN14 UBE2N UGDH WNT2B XPO7 YWHAB YWHAG ZYX

Column: mmc3.xlsx-RPE_biological_process-Unnamed_285
Genes (88): ABHD16A ABI2 ACADS ACTN4 ADK ADNP AK1 ALDH5A1 ANK2 AP1B1 AP2B1 APEH APP ARF5 ATP6AP1 ATP6V1G1 BAIAP2 C2CD5 C4A CAPN1 CAT CDC50A CLU CNTN1 COL4A2 CRAT CRMP1 CROCC CSTF2 CTSZ DDB1 DDX39B DHCR24 DHX9 DNAJC3 DPM1 EEF2 FABP5 FKBP1A GLUD1 GTF3C1 HLA-C HNRNPK HNRNPM IMPDH2 ITGA6 KDM1A KRT8 LCMT1 LIMS1 LLGL1 LMAN1 MFN2 MMP14 NCOR2 NDUFA9 NIPBL NOG OSTF1 PAFAH1B2 PARK7 PARVA PAWR PCSK6 PGAM1 PKM PLXNB3 PMVK PPT1 PRKDC PRNP QPRT RAC3 RBM15B RPL7 S100A9 SCRIB SFPQ SGTA SRSF10 SRSF9 SYNGR1 THOC2 TMEM106B TMOD1 TWF2 VPS4A WASL

Column: mmc3.xlsx-RPE_biological_process-Unnamed_287
Genes (87): ACSS1 AKR1B1 ALCAM AP2A2 APPL1 BAIAP2 BAX BSG CAVIN1 CCDC47 CFL1 CNDP2 CREB1 DAGLB DDX42 DNAJC3 DVL3 EFTUD2 EPB41L1 FADS3 FIP1L1 FLNA FTL GDI1 GFUS GNAS HARS2 HNRNPL HPRT1 HSP90AB1 HSPB1 LAMB2 MACROH2A1 MOCS1 NAE1 NCBP1 NDUFB10 NFIX NMNAT1 NOG NUMB NUP133 NUP160 PAFAH1B1 PFN1 PLAA PLXND1 PPM1A PRNP PRPF8 PSMF1 PTPRA PTPRM RAB14 RAB33A RAB38 RAB5B RAC3 RALA RPL26 RPS16 SART1 SCD5 SERPINB6 SET SFPQ SLC16A8 SLK SMU1 SNRPD2 SNX12 SNX4 SRSF7 STMN1 SUN1 TARS2 TFG TMED1 TOLLIP TOP1 TRAPPC1 TUBB4B TWF1 VPS4A WDR77 XRCC6 YWHAG

Column: mmc3.xlsx-RPE_biological_process-Unnamed_288
Genes (89): ACSF2 ACSS1 AKAP8L AMFR ASPH ATP2B1 BAX BGN C3 CAT CAV1 CEND1 CKAP4 CLU COX7A2 CTNND2 CYC1 DCTD DDX5 DLAT DNAJC3 DPP7 DSG2 DUSP3 EIF4A2 EPB41L2 ERMN FNDC3A FSCN1 GBP1 GLS HAAO HLA-B HPRT1 HSP90AB1 INPP5K ITGA3 JAM3 LSM4 MAGT1 MAVS MYH10 NASP NCAM1 NDUFB3 NME1 NOG NUP160 NUP214 NUP62 PCNA PPT1 PRDX6 PRKCB PRPS2 PSAT1 PSMC5 PSPC1 PTGIS PTK2B RAB11FIP1 RAB18 RAB33B RIDA RPRD2 SCAI SEC22B SEMA4B SERPINB6 SF3B6 SGTA SHANK2 SMPDL3B SNAP29 SNX25 SRP19 SRRM1 SRSF1 SYNE2 TCP1 TFRC TMED10 TRIOBP TXNL4A UBE2N XPO7 YWHAB YWHAH ZFYVE16

Column: mmc3.xlsx-RPE_biological_process-Unnamed_289
Genes (86): ACTN4 AGPAT2 ALDOC APRT ASPSCR1 ATP6V1H BAX C4A CAMK2A CAMK2D CCT2 CLTA CPSF7 CTSC DAG1 DCN DKC1 DPYSL2 DYNLL1 EEF2 EML2 ERLIN1 FARP1 FASTKD5 FOXK1 GFPT1 GFRA2 GLS GSK3A HK1 HMGCL HNRNPDL HNRNPF HYOU1 ILF2 IPO7 IWS1 JAM3 KHSRP KIF2A MACROH2A2 MAGT1 NAPRT NDUFC2 NFS1 NPEPPS NUP58 OPCML PAICS PALS1 PFKL PGAM1 PLAA PLD1 PMPCB PPM1A PRKDC PSMA7 RAB33A RAP2A RAP2B RBM10 RBM14 RER1 RTN4 SARNP SDCBP SERPINA1 SERPINB6 SHMT1 SHMT2 SLC25A1 SRCIN1 STXBP1 SUGP2 SYNGR1 TFG TLN1 TOP2B TPM1 TUBB UBE2Z UQCRB VASP VPS4A XRN2

Column: mmc3.xlsx-RPE_biological_process-Unnamed_290
Genes (83): ACAD8 ACO1 ALDH1A3 ALKBH5 ATP6AP2 BGN BSG CD46 CKAP5 CLTA CPNE1 CTBP2 CTNNB1 CTR9 CTSV EFR3B EPHB3 FLNA GAPDH GDPD5 GFAP GLYR1 GNPDA2 GOLGA2 GPI GPRC5B GSTM3 GTF3C2 HNRNPD HSP90AA1 HSPG2 IL33 ILF2 INPP5K KRT16 KRT2 LAMA2 MANBA MTOR MYH9 MYO1C NCBP1 NDUFS6 NIBAN2 NMNAT1 NUP210 PDGFRB PGAM1 PGM1 PICALM PKM PPP1R9B PREB PRMT5 PRPF40A PSIP1 PTK2B PTPN11 RANBP1 RAP1GDS1 RPL21 SBDS SEC61A1 SEC62 SERPINB6 SF3B1 SHMT1 SLMAP SNAP23 SNRNP70 SRSF1 SURF4 TFPI2 TFRC THOC2 UAP1L1 UBE2L3 UBR5 UGDH VAMP3 WDR24 WDR77 YWHAQ

Column: mmc3.xlsx-RPE_biological_process-Unnamed_291
Genes (83): ACOT7 ADSS1 AEBP1 ALDH1L2 ANXA2 ARF5 ARL3 ATP6V1D BDH2 BSG C3 CAMSAP3 CAP2 CBX3 CD47 CERS1 CLTC COL4A2 CREB1 CRK CRYAB CTNNBL1 DHX15 DIPK2A DSP DVL3 EHD1 EIF2B1 FUBP1 GALNT2 GLO1 GLS GOLGA2 GPX1 H1-5 HBA1 HDAC1 HDAC2 HSP90AB1 HSPB1 INPP5K KDM1A KRT8 LMAN1 MAP1B MBP MSN MTDH NCAM2 NDUFB9 NUP58 NUP62 PAK2 PGM1 PICALM PKM PKP2 PLXNA1 POLR2E PPL PRKDC PSAT1 PTN PTPRF QDPR RAB38 RPL7 SDCBP SMPD4 SNRPC SPTAN1 STT3B STXBP2 TARDBP TCOF1 THRAP3 TMED2 TOLLIP TRAPPC1 TUBB UGDH VPS4A WFS1

Column: mmc3.xlsx-RPE_biological_process-Unnamed_293
Genes (85): ABCD1 ABCE1 AGPAT2 ALG12 APRT ARF5 ARL3 BIN1 CAMK2D CAV1 CDH3 CELF1 CLU CRB2 CYB5R1 CYBRD1 DAB2IP DBNL DDX5 DSTN ECHDC3 EIF3B EPHB3 FARSA FARSB FOLR1 GLG1 HNRNPH1 HSP90AA1 HSP90AB1 IARS2 IGF2R IK ILF2 JUP KRT1 MAP4 MARK2 MOSPD2 MYRIP NCAM1 NMNAT1 NPM1 OSTF1 PALM PDK2 PDLIM5 PIN1 PKM PKP2 PLOD2 POLR2A POR PPP1R7 PPP2R1A PPT1 PRKCB PRPF19 PRPS1 PSME1 PTK7 RAB14 RAB33A SARNP SERPINA1 SERPINB4 SERPINH1 SHMT2 SLC16A8 SMARCA4 SNRPC SNX12 SNX4 SRC SUCLG2 TFIP11 TGFB2 THOC2 TLN1 TWF2 UBE2N VEZF1 VPS13C XRCC5 YIF1B

Column: mmc3.xlsx-RPE_biological_process-Unnamed_294
Genes (83): AARS2 AGRN AKR1B1 AP2B1 APP ARL2 ASH2L BAIAP2 BGN BSG BST2 CAMSAP3 CEBPB CELF1 CELF2 CPNE1 CSTA CTR9 DDAH2 DLD DPM1 DUSP3 DYNLL1 ELAVL1 EPB41L3 EPHB2 EXOSC8 FBN1 GAP43 HPRT1 HSP90AA1 HSPB1 IL33 INSR IPO5 IQSEC1 LIG3 LIPG LLGL1 LTA4H MSN MTHFD1L MYO7A NAPRT NENF NFIC NME1 NUCKS1 NUDT5 NUP133 NUTF2 PADI2 PALLD PDIA5 PDK2 PLXND1 PRKCD PSPC1 PTBP1 PTPN11 RAC3 RAD21 RPL21 RPL7 SCRIB SLC16A8 SPR SPTAN1 SRRT SRSF1 SURF4 SYMPK TAGLN2 TCOF1 TOP1 TOP2B TRIOBP TUBB4B UBR5 VAMP3 VCL WDR1 XPO7

Column: mmc3.xlsx-RPE_biological_process-Unnamed_295
Genes (86): ABHD14B ABR ACOT7 ACSF2 ACTN4 ADSS2 ALCAM AP1G1 ATP8A1 BGN BIN1 CAPN1 CBX3 CDC73 CDK5RAP3 CEBPB CLIC1 CNP CPNE1 CPSF1 CPSF2 CTNNB1 DPYSL3 ERBIN FBN1 FOXK1 GAPDH GFUS GLS GSPT1 GTF3C5 HDAC2 HIP1 HLA-C HNRNPA1 HNRNPA2B1 HNRNPK HSPB1 IMPDH2 ITGA6 JAM3 KRT19 LRPAP1 MDK NOG NRP2 NUP153 NUP205 PCNA PCSK6 PDPR PFN2 PIAS1 PKP2 PLP1 PPP2R5D PPP3CB PRDX6 PRPF40A PTN PTPN11 RAB10 RHBDD1 RTN4 S100A13 SBF1 SDCBP SFPQ SGTA SPTAN1 SRCIN1 SRR THOC1 THOC2 TMED1 TRIM28 UBE2K UGP2 UNC13D USP9X VPS13C WDR1 WFS1 XRCC6 YWHAB YWHAH

Column: mmc3.xlsx-RPE_biological_process-Unnamed_296
Genes (83): ACSL4 AGK ALCAM ALDH1A3 ANXA1 ANXA11 AP2A2 APRT ATP1B2 ATP6V1D BIN1 C2CD5 C3 CACYBP CDC37 CPPED1 CRK CTBP1 CTNNB1 CUL1 DAG1 DHX9 DNM1L EEF2 EPHB3 FAF2 FBLN5 FOXK1 FTL FUCA2 GDPD5 GFRA2 GTF3C4 GUK1 HDAC2 HK1 HSD17B4 IPO5 LGALS3 MACROH2A1 MARK2 MYH10 NAPRT NDUFS5 NME1 NUCKS1 NUDT21 NUP210 P2RX4 PACSIN1 PAFAH1B2 PARK7 PC PDHA1 PLD1 PLPP6 PPP1R10 PPP3CB PREB PRKCB PRKCD PSMA6 PTN RAP2B RBM4 S100A7 SIN3A SNAP23 SNRPD2 SPINT1 SRC SRR SUPT6H SYMPK TCP1 TPRN USP5 VBP1 VCL VDAC1 WTAP YBX3 YWHAH

Column: mmc3.xlsx-RPE_biological_process-Unnamed_297
Genes (82): ACSL4 ADSS1 AK1 ALDH16A1 ALDH1A3 ANXA1 ANXA2 ARL2 ARL3 ATP1A3 CAND1 CCN2 CCT8 CDC42EP4 CEBPB CFL1 CKAP4 CLSTN1 CPT1A CREB1 DCN DCTN1 DPYSL3 EDC4 ENO2 ERBIN ERO1A FOXK1 FUCA2 G6PD GAPDH GCN1 GPI GPX1 HECW1 HLA-A HNRNPA1 KRT1 LIG3 LMAN1 LTBP2 MAPK1 MATN2 MSN MTAP MTDH MTREX OTUB1 PABPN1 PARP1 PGM2 PKM PLXND1 PMPCB POLR1C POR PRMT5 PRPF40A PSPC1 RAB11FIP1 RAB14 RBM14 RBM17 RPL7 S100A9 SCRIB SEMA3B SHMT2 SNRPB2 SPTBN2 SRP54 SUPT6H THOC1 TMED1 TMEM106B TPM4 TPR UBE2L3 USP14 VPS4A YKT6 YWHAG

Column: mmc3.xlsx-RPE_biological_process-Unnamed_298
Genes (80): ADSS1 AGL APRT ARPP19 ATAD1 ATP6V1D CAV1 CFL1 CPNE1 CPSF7 CRMP1 CRYAB CTNNB1 CTNNBL1 CTNND2 CYP2U1 DAG1 DCLK1 DCN DHX9 DNAJC3 DUT DYNLRB1 EPB41 ERH FAF2 FLRT3 FN1 GDI1 GPX1 GPX4 HDAC2 HNRNPLL HSP90AA1 ILK KIF21A KRT1 LAMA5 LAMB2 LIMS1 LLGL1 LMAN1 LNPEP MYH9 NASP NDUFA7 NES NMNAT1 NUP107 NUP133 NUTF2 PADI2 PC PCNA PGK1 PIN1 PRKDC PRMT5 PTPN11 PYCR2 PYGM RAB5B RALY RFC5 RPS8 SET SPINT1 SRSF5 SRSF9 SV2A SYNGR1 TARS2 TCIRG1 TGFB2 TRAM1 UBXN6 VMA12 XRCC5 YWHAG YWHAZ

Column: mmc3.xlsx-RPE_biological_process-Unnamed_299
Genes (83): ACAT2 ADAR AGRN ANXA2 AP2M1 ATAD3A ATP6AP2 C2CD5 CAV1 CD46 CD47 CRYAB CSTF2 CYP2U1 DAB2IP DAG1 DCTN2 DNASE1L1 DYNLL1 EEF2 EFTUD2 FERMT2 GMPR2 HAAO HLA-C HNRNPH3 HSP90AA1 HSPB1 IGFBP5 IMPDH2 ITM2C LGALS3 LTBP2 MCCC2 MTHFD1 MTOR NDUFA10 NME1 NPEPPS NUDT5 NUP62 OXCT1 PABPN1 PAF1 PAFAH1B1 PDHA1 PLAA PNPLA6 POLR2G PPA2 PPP5C PRDX2 PRPF8 PTK2B PTN QKI RAB18 RAB33A RAB33B RAB35 RFC1 RPRD2 RPS16 SBDS SCPEP1 SEMA4B SERPINH1 SFPQ SHMT2 SMU1 SRC SRR SRSF5 STBD1 SYT17 TBCD THRAP3 TMED2 TTC7A TUBB3 VAMP3 VPS13C VTA1

Column: mmc3.xlsx-RPE_biological_process-Unnamed_300
Genes (84): ADH5 AKAP8L AP1B1 AP2A2 ASPSCR1 ATP1A3 ATP1B2 BSG CCT3 CDC73 CTSZ CYB5R1 DDB1 DEK DKC1 DSP F11R FECH FLNA FXR1 GALK1 GDA GLG1 GLYR1 GNAI1 GNL1 GRWD1 HINT1 HNRNPA2B1 HVCN1 IMPA1 IPO5 IQGAP1 ITGB4 KHSRP LLGL1 LSM4 MAGI2 MAGT1 MLYCD MMP14 MTAP NDUFA8 NUTF2 PLXNB3 POLR2E PPA1 PPA2 PPP1R9A PPP2R1A PPP5C PRELP PRNP PTK2B PTN PTPN11 PTPRD RNH1 RPS16 RTN4 S100A9 SERPINA3 SERPINF1 SGTA SHMT2 SNRNP70 SNX4 SORBS2 SPINT1 SPON2 SRSF1 SRSF9 STMN1 STRAP SULT1A1 TFAM TGFB2 THBS1 TOLLIP TOP2B TOR1AIP1 TRAM1 TUBB UNC13D

Column: mmc3.xlsx-RPE_biological_process-Unnamed_301
Genes (85): ABCA2 ABHD16A AKAP8L AP2A1 ATP1B1 BDH2 BSG CAMK2A CDC37 CDC50A CDC73 CLTC CLU CRKL CRMP1 CST3 CTSH DAB2IP DAD1 DHX9 DLD DNAJC3 DPYSL2 DUT EPB41L3 EPN1 FASN FBN1 FLNA FTL FUS GDI2 GLG1 GLUL GMPR2 GNAI1 GYG1 H1-10 HNRNPA1 HNRNPH1 IGF2R IK ILF2 INPP5K IRF2BPL LAMA2 LYZ MIF NDUFS4 NME1-NME2 OGDHL PAF1 PDCD6IP PDLIM7 PFKM PGAM1 PGAM5 PLBD1 POLR2G PPP1R9B PRDX1 PRKCSH PTK2B PTN RAB11FIP1 RAB2A RBM15 RHOB RNMT SDCBP SERPINB6 SERPINB9 SERPINH1 SGCD SRP54 SRSF5 THOC1 TMED2 TP53BP1 TRIM28 UFL1 UGP2 XPO7 XRCC6 YARS1

Column: mmc3.xlsx-RPE_biological_process-Unnamed_302
Genes (79): ABCA2 ACBD5 ACTN4 ADAR ALDH3A2 ALKBH5 BST2 CAV1 CCN2 CD151 CD47 CDK5RAP3 CKAP4 CLTA COL12A1 CPNE1 CSE1L CSPG4 CTNNB1 DHX9 DLG3 DPYSL3 EGFR EHD1 FAF2 FN1 FUBP1 GOLGA2 GTF2I H1-5 H6PD HACL2 JUP KHDRBS1 LIPG LMBRD1 MAPK1 MIF MLYCD MOSPD2 MYBBP1A NDUFS4 NPM1 NUP155 NUP210 NUP214 NUP43 OSTF1 PAF1 PALM PARK7 PDHB PDS5A PGM1 PLS3 PLXNB2 POLDIP3 PPP1R9A PPP1R9B PREB PSMD5 PTBP1 PTGES3 PTPRM RBM39 RFC1 SCAI SCRIB SETD3 SGTA SLK SORBS3 SRR SULF1 SYNGR1 TM9SF4 UGP2 WASL XRCC5

Column: mmc3.xlsx-RPE_biological_process-Unnamed_303
Genes (83): ABCA2 ACADS ACSL4 ADD3 ALDH1A1 AP2B1 APEX1 APRT ARFGAP1 ARID1B ARL3 ATP8A1 CAMK2A CAMK2D CAND1 CAVIN1 CCN2 CDC37 CEBPB COL1A2 CSRP1 CTNNB1 DBNL DCPS DCTN2 DPYSL3 EPHB2 F11R FECH FLNA FUS GPX4 GSK3A HNRNPF HSP90AA1 HSP90AB1 LGALS3 LIN7C LTBP2 MFN2 MYH9 MYO1C NAGK NCAM2 NCBP1 NIT2 NME1-NME2 NOG NSFL1C NUP210 PAFAH1B1 PAK2 PGM1 PLXNB3 POLR2A PRPF19 PSMA7 PTPRF RAB2A RAP2B RFC4 RPA1 RPL13 RPL21 RPRD2 SDCBP SEH1L SFPQ SLC16A3 SNAP29 SNX12 SPCS2 SRR ST13 SUCLG2 SUPT5H SYT17 TARDBP TMED9 TUBB4B USP14 YWHAQ ZCCHC3
